Source: Rummagene, which extracts columns of genes from supplementary tables. Genes are given as human symbols even where the study used another organism, and not in the table's order.

Genes (109): ABI2, AMPH, AP1B1, APEX1, ATOX1, ATP4A, ATP5PF, BAG5, BCAP31, BCAS2, BCL7A, BNIP1, CAB39, CBX5, CLIP1, COPE, CSN2, CSN3, CTSA, CUL3, CYB5A, DCPS, DDA1, DNPEP, EDIL3, EHD3, EIF1B, ERP29, EXOC8, FLOT2, FXYD6, FYN, GNA11, GOLM2, GSPT2, H2AC25, HAGH, HDAC2, HDGF, HMGN5, HNRNPM, HSD17B10, HYOU1, IFT22, ISCA1, JUND, KIF5B, KIFAP3, L1CAM, LIN7C, LMAN2, LMNB2, MCU, MLEC, MTX1, NCALD, NMT2, NOP58, PAK3, PBX1, PCBP3, PEA15, PEX19, PGM1, PMVK, PPM1A, PPP4R2, PRDX4, PRDX6, PUF60, PYCR2, RAB10, RAB1A, RAB1B, RAB30, RAB3B, RAB4A, RAB4B, RAB6B, RAB8B, RAC3, RALA, RHEB, RRAGC, SATB2, SCN2A, SET, SFPQ, SLC1A4, SNRPD3, SNX1, SNX12, SNX3, SRPRB, SRRT, SYN2, SYNRG, TMOD2, TNPO2, TPD52, TPM4, TRIM2, TRIR, TRNT1, TTC5, TYRP1, VAMP3, VAMP4, WDR1
Column: mmc1.docx-0-Table_S1_Protein_targets_of_6-OHDA-PEG3-yne_identified_by_mass_spectrometry_1
Caption: Multimedia component 1

Paper: PMC6880099
